Paper: PMC4007268
Gene lists read by software from the paper's tables and supplementary files (Rummagene). Names were converted to human gene symbols, whatever the organism studied; row order is not kept.

Column: v1.xml-Table_1-Gene
Genes (6): TRPV5 TRPM6 WNK4 SLC12A3 TRPV6 WNK3
